Paper: PMC6284589
Source: Rummagene, which extracts columns of genes from supplementary tables. Genes are given as human symbols even where the study used another organism, and not in the table's order.

Column: krnb-15-10-1526539.nxml--Gene
Caption: excluded from further analysis. The mutant gene in each of the 11 remaining groups (**Table 1**)  The mutants define twelve complementation groupssup61-T47:2CTRM1TAN1BUD13DUS2MOD5SES1LOS1MOT1RPA49RRN3ALR1
Genes (8): RRN3, TRIT1, DUS2, TRMT1, BTAF1, NOTCH1, POLR1E, BUD13
